Paper: PMC8616231
Gene lists read by software from the paper's tables and supplementary files (Rummagene). Names were converted to human gene symbols, whatever the organism studied; row order is not kept.

Column: cancers-13-05703.nxml--Gene
Caption: system (Roche, Basel, Switzerland). The sequence of primers in this study is shown in **Table A1**  Nucleotide sequence of the primers used for qRT-PCRβ-actinCXCR4CTNND1IL-8GM-CSFG-CSFVEGFIL-6HIF-1αCXCR7RANKLIL-11IGF-1PTHrPJagged-1OPGCXCR3TNF-αSWAP70TET2SFPQSOX12SPQAPCAPRIN1CENPFEPC1NCBP1GPR107BMPR2PDGFCPEAK1
Genes (21): SOX12 ACKR3 CAPRIN1 NCBP1 IL11 PEAK1 PDGFC TET2 CTNND1 VEGFA TNFSF11 SWAP70 GPR107 EPC1 TNFRSF11B CENPF CXCR4 SFPQ CXCR3 BMPR2 IL6
